Paper: PMC10641254 (part 2 of 6)
Source: Rummagene, which extracts columns of genes from supplementary tables. Genes are given as human symbols even where the study used another organism, and not in the table's order.

Column: mmc6.xlsx-All_Gene_Markers_Tumors-Unnamed_40
Genes (2229): A2M AACS AAR2 AARS1 AARSD1 AASS AATF ABAT ABCA8 ABCA9 ABCB10 ABCB4 ABCB8 ABCC1 ABCC4 ABHD15 ABHD16B ABITRAM ABLIM1 ABRACL ACACA ACACB ACAP3 ACBD4 ACBD6 ACHE ACKR3 ACLY ACSBG1 ACSF2 ACSS1 ACTMAP ACTN2 ACTR3B ACTR5 ACVR2A ADA ADAMTS10 ADAMTS4 ADAMTS7 ADAP1 ADAT2 ADCK1 ADCK2 ADCY6 ADD2 ADGRA3 ADGRB1 ADGRB3 ADGRG6 ADGRL1 ADGRV1 ADNP2 ADORA2B ADRB1 AEN AGBL3 AGMO AGPAT4 AGT AHCTF1 AHCY AIF1L AIG1 AKAP11 AKAP6 AKAP8L AKNA AKR1B1 AKT2 AKT3 ALCAM ALDH1A1 ALDH1A3 ALDH5A1 ALG11 AMER1 AMY2B ANAPC2 ANGEL1 ANGEL2 ANGPTL1 ANKAR ANKHD1 ANKHD1-EIF4EBP3 ANKRA2 ANKRD13B ANKRD20A1 ANKRD6 ANKRD7 ANKS6 ANLN ANO5 ANTXR1 ANTXR2 AOPEP AP2A1 AP3B2 AP4B1 APBA2 APBB3 APOBEC3B APOC1 APOE ARC ARFRP1 ARHGAP11B ARHGAP20 ARHGAP23 ARHGAP25 ARHGAP28 ARHGAP44 ARHGAP45 ARHGAP6 ARHGEF1 ARHGEF16 ARHGEF17 ARHGEF26 ARHGEF4 ARHGEF6 ARL17A ARL17B ARL4A ARL4D ARMC6 ARMH4 ARNT2 ARSD ARSI ARSL ASB2 ASB9 ASF1B ASIC4 ASNS ASPHD1 ASPNAT ASPSCR1 ASRGL1 ATAD3A ATAD5 ATF7IP2 ATG10 ATP10B ATP11A ATP11C ATP1A2 ATP1B1 ATP1B2 ATP6V0E2 ATP6V1B1 ATP9A ATRIP AURKA AUTS2 AXIN2 AZGP1 B3GALT1 B3GAT1 B4GALNT4 B4GALT3 B4GALT5 BAAT BAX BAZ1A BBOF1 BCAM BCAN BCHE BCL2L11 BCL7A BCL9 BCR BDH1 BECN1 BEGAIN BEST1 BEX1 BEX2 BEX3 BICC1 BID BIN1 BIRC5 BIRC7 BIVM BLCAP BLM BLMH BLTP2 BMPR1A BOD1 BORA BPIFB1 BRCA1 BRCA2 BRD1 BRD3 BRD8 BRI3BP BRIP1 BSN BTBD8 BTC BTG2 BUB1 BUB1B C10orf88 C14orf93 C18orf21 C1QTNF1 C1QTNF3 C1orf21 C1orf35 C1orf53 C1orf54 C1orf74 C20orf96 C21orf58 C21orf91 C3orf52 C4A C5orf63 C9orf152 C9orf85 CA14 CA2 CABYR CACNA1C CACNB1 CACNB4 CACTIN CADM4 CADPS CAPS2 CARD10 CARD14 CARD9 CASC3 CASKIN2 CBS CBX1 CBX2 CC2D1A CCDC102B CCDC122 CCDC136 CCDC138 CCDC14 CCDC150 CCDC169 CCDC171 CCDC181 CCDC191 CCDC33 CCDC40 CCDC43 CCDC57 CCDC74A CCDC74B CCDC77 CCDC93 CCDC97 CCNB1 CCNE2 CCNG1 CCNO CCNT1 CCSAP CD200 CD22 CD248 CD36 CD37 CDADC1 CDC27 CDC42EP1 CDC42SE2 CDC45 CDC6 CDCA3 CDCA7 CDCA7L CDH4 CDK12 CDK14 CDK18 CDK20 CDK5R1 CDK5RAP1 CDK8 CDYL2 CEACAM1 CECR2 CELSR3 CENPF CENPH CENPK CENPL CENPM CENPO CENPP CENPW CEP112 CEP126 CEP128 CEP152 CEP250 CEP290 CEP350 CEP41 CEP72 CEP76 CEP78 CEPT1 CERS1 CERS4 CFAP263 CFAP410 CFI CGREF1 CHAF1A CHAMP1 CHDH CHEK2 CHGB CHL1 CHML CHMP1B CHN2 CHRFAM7A CHRNA7 CHST9 CHTF18 CHUK CHURC1-FNTB CIB2 CIBAR1 CIP2A CITED2 CIZ1 CKAP2 CKS2 CLASRP CLCN4 CLDN15 CLEC1A CLEC4A CLGN CLHC1 CLIP3 CLK2 CLUL1 CMTM5 CMTM7 CNDP1 CNNM1 CNOT3 CNOT6L CNP CNRIP1 CNTD1 CNTFR CNTN4 CNTN6 CNTNAP3 CNTRL COA3 COASY COCH COG2 COG3 COG6 COIL COL11A2 COL1A2 COL27A1 COL2A1 COL3A1 COL4A2 COL4A5 COL5A1 COL6A1 COLEC11 COP1 COPRS COQ10A COQ8A COTL1 CPAP CPD CPE CPED1 CPLANE1 CPNE2 CPNE7 CPT1A CPT1B CPVL CREB3L4 CREG1 CRELD2 CRISPLD1 CRLF3 CRMP1 CROT CRTC1 CRTC3 CRYL1 CSNK2A2 CSPG4 CSTF2T CTCF CTDSPL CTIF CTNNAL1 CTPS2 CTSL CTTNBP2 CWC25 CXCL16 CXXC5 CYFIP2 CYP2D6 CYP2D7 CYP3A5 CYTH3 DAB2 DAB2IP DACT3 DAGLA DAPK1 DARS2 DBF4B DBN1 DBNDD2 DBP DCAF4 DCAKD DCLK2 DCLRE1B DCP2 DCTD DDHD1 DDIAS DDTL DDX20 DDX25 DDX28 DDX42 DDX43 DDX52 DELE1 DENND11 DENND1B DENND3 DENND4B DET1 DGKA DGKI DGLUCY DHFR DHRS11 DHRS12 DHRS13 DHTKD1 DHX34 DHX35 DHX57 DHX8 DIAPH2 DIAPH3 DIPK1B DISC1 DISP2 DLG4 DLGAP1 DLK1 DLX6 DMAC2 DMAC2L DMRTA1 DMTF1 DNAAF1 DNAAF5 DNAH14 DNAJC12 DNAJC18 DNAJC22 DNAJC5 DNAJC7 DNASE2B DNM1 DOCK4 DOCK6 DOK1 DOK4 DOK5 DOLK DOLPP1 DONSON DORIP1 DPF3 DPH7 DPY19L2 DPYSL4 DRP2 DSG2 DSN1 DTL DTX3 DUS1L DUS2 DUSP12 DUSP14 DUSP15 DUSP2 DUSP5 DYNLL2 DYRK4 DZIP1 DZIP3 E2F1 E2F3 EBF1 EBP EBPL ECSIT ECT2 EDA2R EFCAB11 EFCAB13 EFNA2 EFNA5 EFTUD2 EGFL7 EGFL8 EGFLAM EGR1 EGR2 EGR3 EHF EHMT1 EIF2D EIF4ENIF1 ELAC1 ELOVL2 ELOVL4 ELOVL6 ELP1 EMB EME1 EMILIN2 EML1 EN2 ENC1 ENGASE ENOX1 ENPP1 ENPP2 ENPP4 ENTR1 EPB41L1 EPB41L2 EPB41L4A EPB41L5 EPCAM EPHA1 EPHB1 EPHB3 EPHX2 ERAL1 ERAP2 ERC2 ERCC2 ERCC6L2 ERCC8 ERICH6B ERV3-1 ESF1 ESRRA ESS2 ETAA1 ETS2 ETV4 EVL EXD3 EXOC8 EXOG EXOSC2 EXOSC6 EXOSC8 EYA1 EYA4 EZH1 EZH2 F12 F2R F2RL2 F5 FAAP100 FAAP24 FADS1 FADS2 FADS3 FAM110B FAM117A FAM131B FAM156A FAM156B FAM171A1 FAM171B FAM178B FAM184A FAM185A FAM186B FAM222A FAM222B FAM227A FAM241B FAM78B FAM89A FANCA FANCB FANCC FANCD2 FANCG FANCI FASN FASTKD3 FAT4 FAXC FBF1 FBLIM1 FBLN1 FBN3 FBXL20 FBXL3 FBXO17 FBXO36 FBXO46 FBXW4 FCGR2A FCGR2B FCGR2C FCGRT FCRLA FCRLB FDPS FDXR FES FGF1 FGF12 FGFR1 FGL2 FHIT FHL1 FIGNL1 FIRRM FKBP10 FKBP11 FKBP15 FKBP3 FKRP FKTN FLAD1 FLNC FLOT2 FLRT2 FLVCR1 FMN2 FMO4 FMO5 FNBP1 FNDC10 FNTB FOLH1 FOXN3 FOXO1 FOXP1 FOXRED2 FPGS FRAS1 FRMD4B FRY FSAF1 FSD1 FUBP3 FXN FXYD1 FXYD3 FZD1 G6PC3 GABPB2 GAD1 GADD45B GALNT1 GALNT17 GALNT7 GAMT GAPDHS GAREM1 GARNL3 GAS2L3 GAS6 GASK1B GATA6 GATM GBA2 GCDH GCNT1 GDF11 GDPD5 GEMIN5 GGCT GGNBP2 GGT7 GHDC GID8 GINS1 GINS2 GINS3 GINS4 GIPC3 GIT1 GJA5 GJB1 GJC1 GJC3 GLCCI1 GLCE GLIPR1 GLIPR2 GLRB GMEB2 GMIP GNB3 GNG11 GOLGA1 GOLGA8A GOLGA8B GOLM1 GOLPH3L GOSR1 GOSR2 GOT2 GP1BB GPALPP1 GPATCH1 GPATCH2 GPATCH8 GPC2 GPC4 GPC6 GPHRA GPHRB GPR19 GPR22 GPR37L1 GPRASP2 GPRC5B GPRC5C GPSM1 GPT GRAP2 GREB1L GRIK2 GRIK3 GSAP GSC GSDMB GSDME GSPT2 GSTCD GTF3C4 GTF3C5 GTSE1 GYG2 H2AC20 H2BC18 H3-7 H4C6 HADH HAND2 HAUS5 HAUS8 HCLS1 HCN1 HDDC3 HDGFL3 HDHD3 HDX HEATR1 HEATR4 HEATR6 HECW1 HELLS HEMK2 HEXIM1 HEXIM2 HEY2 HGF HHATL HHEX HIGD1B HLX HMGB3 HMGXB4 HNRNPA1L2 HOGA1 HOMER1 HOMER2 HOMER3 HOOK2 HOXA5 HOXB13 HOXB3 HOXB5 HOXB6 HOXB7 HOXB9 HOXC11 HOXD10 HOXD13 HPGD HROB HS3ST1 HS6ST1 HS6ST2 HSBP1L1 HSD17B1 HSD17B7 HSF2 HSPA12A HSPA6 HSPB2 HYAL2 ICA1 ICA1L ID3 IDH2 IDNK IDUA IER5 IFT172 IFT52 IFT88 IGBP1 IGDCC3 IGDCC4 IGF1R IGF2 IGFBP2 IGFBP4 IGFBP5 IGFLR1 IKBKE IKZF4 IL11RA IL17D IL27RA IL6ST ILF2 INAVA INIP INKA1 INPP1 INPP5E INSR INTS2 INTS3 INTS6 INTU INVS IQCH IQCJ-SCHIP1 IRAK4 IREB2 IRF2BP1 IRF2BP2 IRF5 ISLR ITGA10 ITGA2B ITGB3 ITM2C ITPKB ITPRIP IVD JAG1 JAG2 JAK3 JMJD4 JMY JUP KALRN KANK2 KANSL1 KAT2A KAT7 KATNAL2 KBTBD6 KCNA2 KCNG1 KCNH2 KCNJ10 KCNJ2 KCNJ8 KCNK1 KCNK5 KCNMB4 KCNQ5 KCTD1 KCTD12 KCTD15 KCTD2 KCTD3 KDM3B KHDC1 KHDC4 KHDRBS3 KIAA1217 KIAA1549 KIAA1549L KIAA1671 KIAA1958 KICS2 KIF18B KIF20B KIF23 KIF27 KIF3A KIF5C KIF7 KIT KLF12 KLF9 KLHDC1 KLHDC8A KLHL11 KLHL12 KLHL13 KLHL17 KLHL20 KLHL22 KLHL23 KLHL25 KLHL26 KLHL29 KLHL42 KLK6 KLRK1 KMT2B KNTC1 KPNA2 KPNB1 KPTN KRABD2 KRABD5 KSR1 KYAT1 L3MBTL3 L3MBTL4 LAD1 LAMC3 LAPTM5 LBR LCA5L LCN10 LDLRAD4 LDOC1 LETMD1 LGALS8 LGALSL LGI4 LHFPL3 LHX2 LIF LIFR LIG3 LIMD2 LIME1 LIMK1 LIMS2 LIN52 LIN7A LIN9 LINGO1 LMBRD2 LMO3 LMTK1 LONRF2 LOX LPAR1 LPAR2 LPAR6 LPCAT4 LRATD1 LRP11 LRP3 LRP4 LRP6 LRR1 LRRC20 LRRC27 LRRC37A2 LRRC37B LRRC49 LRRK1 LRRTM4 LSMEM1 LST1 LTV1 LYNX1 LYRM9 LYSMD1 LYSMD4 MACROD2 MACROH2A2 MAD2L1 MAFB MAGED4 MAGED4B MAGEH1 MAMDC2 MAN2A2 MAP1B MAP2K2 MAP2K5 MAP3K20 MAP4K1 MAP7D2 MAP7D3 MAPK12 MAPK4 MAPK8IP3 MAPKAP1 MAPKAPK5 MAPT MARK1 MARK4 MARS2 MAST3 MAST4 MATCAP1 MBNL3 MBTD1 MCAM MCCC2 MCF2L MCHR1 MCM6 MCTP2 MDC1 MDFI MDK MDM4 ME2 MED1 MED13L MED24 MED27 MED6 MED7 MED9 MEF2A MEIS3 MESP1 METAP1D METRNL METTL18 METTL25B MEX3A MFAP3 MFSD2A MGMT MGST1 MICALL2 MIDN MIEN1 MIGA2 MINDY1 MINDY3 MIPOL1 MIS12 MIS18A MISO1 MKS1 MLLT6 MLX MMD MMP15 MMP16 MMP2 MMS22L MOCS3 MORC2 MOSMO MPP2 MPPED2 MPST MPZ MR1 MRGBP MRM1 MRO MRPL10 MRPL27 MRPL45 MRPL50 MRPL55 MRPL58 MRPL9 MRPS2 MRPS27 MRPS31 MSANTD4 MSH5 MSI1 MSL1 MSRB3 MSTO1 MSX1 MT-ATP6 MT-ATP8 MT-CO1 MT-CO2 MT-CO3 MT-CYB MT-ND1 MT-ND2 MT-ND3 MT-ND4 MT-ND4L MT-ND5 MT-ND6 MTCL2 MTERF2 MTFR2 MTMR4 MTNAP1 MTR MTRF1 MTSS1 MTX1 MVB12B MYC MYCBPAP MYEF2 MYH10 MYH14 MYO15B MYO18A MYO19 MYO5B MYO6 MYT1 MZF1 MZT2A MZT2B N4BP2L1 NAA16 NAA35 NAAA NAALAD2 NACC2 NADK NAGLU NANP NAP1L3 NAP1L5 NAT16 NAT9 NAV1 NBEA NBPF15 NBPF20 NCALD NCBP3 NCOA5 NCOA6 NDC80 NDP NDRG2 NDRG4 NDUFAF5 NDUFAF8 NECAB3 NECTIN2 NEDD9 NEFH NEK3 NEK6 NEK8 NELFB NELL1 NELL2 NEO1 NETO2 NF1 NFASC NFATC4 NFIL3 NFS1 NHLRC3 NHS NICOL1 NINL NIPSNAP3A NIPSNAP3B NKAIN3 NKAIN4 NKIRAS2 NLE1 NLGN3 NME5 NME7 NOA1 NOB1 NOL4L NOL8 NOP53 NOS3 NOTCH1 NOVA1 NOVA2 NPDC1 NPR1 NR0B1 NR2C1 NR4A1 NR4A2 NRDE2 NREP NRG3 NRXN1 NSD1 NSMF NSRP1 NT5C3B NT5DC2 NTPCR NUDT10 NUDT11 NUDT7 NUFIP1 NUFIP2 NUP133 NUP210 NUP85 NUSAP1 NVL NXN NYNRIN OBI1 ODAD2 ODF2 ODR4 OFD1 OGDHL OIP5 OLFM1 OLFML2A OMD OPHN1 OPN3 ORC6 ORMDL3 OSBP2 OSBPL7 OTX1 P2RX5 P3H3 P3H4 PABIR1 PABIR3 PABPC1L PABPC5 PACC1 PAIP2B PALD1 PAM PAN2 PAQR6 PARP1 PARP11 PARP8 PARPBP PATZ1 PAWR PAX6 PAXIP1 PAXX PBK PBX1 PCDH18 PCDH9 PCDHA1 PCDHA13 PCDHA4 PCDHA9 PCGF2 PCLAF PCMTD2 PCNX2 PCOLCE2 PCSK1N PCSK6 PCYOX1L PDCD2L PDE1C PDE2A PDE3A PDE4D PDE6B PDE7B PDE9A PDGFA PDGFRB PDK2 PDLIM1 PDP2 PDPR PDRG1 PDZD2 PEAR1 PEX11B PEX12 PEX6 PGAP3 PGBD4 PGCKA1 PGF PGPEP1 PHACTR2 PHAF1 PHF11 PHF12 PHF2 PHF20 PHF21B PHKA1 PHKA2 PHLDA3 PHLDB2 PIEZO2 PIGL PIGM PIGS PIGU PIK3C2B PIP4K2B PIP5K1A PITX2 PKIB PKMYT1 PLA2G4A PLAAT1 PLAGL1 PLAGL2 PLCB2 PLCG1 PLCXD1 PLEKHA4 PLEKHB1 PLEKHG2 PLEKHG3 PLEKHH2 PLEKHH3 PLEKHM1 PLEKHO1 PLK2 PLLP PLPP7 PLXND1 PM20D2 PMFBP1 PMPCA PNMA3 PNMA8A PNP PNPO POC1A POC5 POGLUT2 POLDIP2 POLE2 POLG2 POLL POLQ POLR2C POLR3F POMGNT2 POMT1 POSTN POU4F1 PPARGC1A PPARGC1B PPFIA3 PPIC PPOX PPP1R12B PPP1R12C PPP1R13B PPP1R26 PPP1R3D PPP1R9B PPP6C PPP6R1 PPWD1 PRAME PRC1 PRCD PRDM5 PRELID2 PRELID3A PRELP PRH2 PRICKLE2 PRIM1 PRIMA1 PRKCA PRKG1 PRKN PRKX PROCA1 PROSER1 PRPS2 PRR11 PRR5 PRR7 PRRG1 PRUNE2 PSEN2 PSMC3IP PSME3 PTCHD4 PTGDS PTGFRN PTGR2 PTH2R PTP4A3 PTPA PTPN7 PTPRG PTPRN2 PTRH1 PUS1 PUS7L PUSL1 PVR PWWP2A PXDN PXMP2 PXMP4 PYCR2 QPRT QRSL1 QTGAL RAB11FIP3 RAB24 RAB33A RAB34 RAB3B RAB3IP RAB40B RAB4A RABEP2 RABGAP1L RABIF RABL2A RABL2B RABL6 RAD23B RAD50 RAD51AP1 RAD51D RAD52 RAD54L RALGDS RALGPS1 RALGPS2 RAMP2 RANBP17 RAP1GAP RAPGEF3 RAPGEF4 RAPGEF5 RARA RARB RARG RASA3 RASD1 RASGRP1 RASSF4 RBBP8 RBKS RBL1 RBM27 RBM38 RBMS3 RBP4 RCAN1 RCBTB1 RDH13 RECK RECQL5 REPS1 RETREG1 REXO4 RFC3 RFC4 RFWD3 RGL3 RGS19 RGS2 RGS4 RGS5 RHOB RHOBTB1 RHOT1 RHPN1 RILPL1 RIMKLB RIPPLY2 RIPPLY3 RMDN2 RMI1 RNASE1 RNASE6 RNASEH2A RNASEH2B RNASEL RNASET2 RNF130 RNF135 RNF157 RNF180 RNF217 RNF44 RNFT2 RNPC3 RNPEP ROR1 RPGRIP1L RPUSD4 RRM2 RSAD1 RSKR RTEL1 RTN4R RUMY1 RUNDC1 RUNDC3A RXRA RXYLT1 S100A16 SACK1D SACS SALL2 SAMD12 SAMD4A SAMD9L SARDH SARM1 SARS2 SATB1 SAXO6 SCAI SCAMP5 SCAPER SCCPDH SCFD2 SCG3 SCHIP1 SCML1 SCML2 SCN1A SCNN1D SCPEP1 SCRN2 SCRN3 SCYL3 SDC1 SDC2 SDF2 SDHAF1 SDK2 SDSL SEC14L2 SEC16B SEC31B SELENBP1 SELENOO SELENOP SEMA3A SEMA3E SEMA6D SEMA7A SEPHS1 SERF1A SERF1B SERPINA5 SERPINF1 SETDB1 SEZ6L2 SFXN2 SGCA SGK1 SGMS1 SGO1 SGO2 SGSH SH3BGRL2 SH3BP2 SHC2 SHC3 SHF SHISA2 SHKBP1 SHMT1 SHOX2 SHROOM2 SIM2 SIMC1 SIN3B SINHCAF SIPA1L2 SIRAL2 SIX1 SIX4 SKA2 SKP2 SLC10A1 SLC12A7 SLC13A3 SLC15A3 SLC16A7 SLC17A9 SLC18A1 SLC19A2 SLC22A17 SLC24A5 SLC25A19 SLC25A20 SLC25A28 SLC25A29 SLC25A38 SLC25A42 SLC25A53 SLC26A11 SLC26A2 SLC26A4 SLC27A3 SLC27A4 SLC29A4 SLC2A11 SLC2A4 SLC31A2 SLC35B1 SLC35F1 SLC35F2 SLC36A1 SLC37A1 SLC38A1 SLC38A9 SLC39A10 SLC39A11 SLC39A8 SLC40A1 SLC41A1 SLC43A1 SLC44A5 SLC46A1 SLC46A3 SLC47A1 SLC4A4 SLC5A4 SLC68A1 SLC7A2 SLC9A5 SLC9B2 SLCO1C1 SLF1 SLFN5 SLITRK2 SLX4IP SMAD3 SMAD5 SMAD9 SMARCAD1 SMARCD2 SMARCD3 SMARCE1 SMC2 SMC5 SMG8 SMIM11 SMN2 SMO SMYD4 SNAI1 SNAP47 SNF8 SNRPA SNTG1 SNX19 SNX22 SNX32 SOCS2 SOCS4 SORCS1 SORCS2 SOS1 SOSTDC1 SOWAHC SOX11 SOX5 SOX8 SOX9 SPACA9 SPACDR SPAG16 SPAG5 SPC24 SPDL1 SPDYE2 SPECC1 SPEF2 SPEG SPG7 SPIRE2 SPOCK1 SPOCK3 SPOP SPOUT1 SPP1 SPRTN SPRY1 SPRY2 SPRY4 SQLE SRC SRGAP1 SRGAP3 SRP19 SRRD SSBP2 ST6GALNAC4 STAP2 STARD3 STAT5A STAT5B STEAP2 STING1 STK26 STKLD1 STOX2 STRA6 STRADA STRBP STRIP2 STRN4 STXBP4 STXBP5 STXBP6 SUGCT SUGP2 SULF2 SULT1A1 SULT1C2 SULT1C4 SUOX SUPT6H SUSD4 SUV39H1 SUZ12 SV2A SYCP2 SYN3 SYNM SYNPO2 SYNRG SYP SYT14 TACC3 TACO1 TADA1 TADA2A TAF15 TAF1A TAF1C TAF3 TAF7 TAGLN3 TANGO6 TAOK1 TARBP1 TARS2 TAS2R5 TATDN3 TBC1D13 TBC1D32 TBC1D3F TBC1D3G TBC1D3H TBC1D9 TBCE TBKBP1 TBX18 TBX20 TBX3 TBXA2R TBXAS1 TCAF1 TCEA2 TCEANC TCERG1 TCF3 TCIM TDP1 TDRKH TEAD2 TEAD3 TECPR1 TEDC1 TEDC2 TEFM TENM3 TENT5A TESC TEX10 TEX14 TFDP1 TFPI TFPT TGFB3 TGIF2 THAP10 THBS2 THEM4 THG1L THOC3 THOP1 THY1 TIE1 TIGAR TIGD1 TIMELESS TIMM21 TIMP4 TIPE2 TIPIN TK1 TLCD1 TLCD3A TLE2 TLE4 TLE5 TLE6 TM6SF1 TM9SF4 TMC6 TMC8 TMEM101 TMEM106A TMEM116 TMEM121 TMEM128 TMEM144 TMEM150C TMEM151B TMEM161A TMEM168 TMEM177 TMEM178B TMEM179 TMEM183A TMEM185B TMEM187 TMEM198 TMEM203 TMEM231 TMEM260 TMEM273 TMEM38A TMEM38B TMEM42 TMEM47 TMEM59L TMEM63A TMEM79 TMEM81 TMEM86B TMEM8B TMEM94 TMEM97 TMEM98 TMOD2 TMPRSS5 TMSB15A TMSB15B TMT1A TMTC4 TMUB2 TNFAIP2 TNFRSF18 TNFRSF19 TNFRSF4 TNRC6C TNS1 TNS2 TOM1L1 TOMM34 TOP2A TOP3B TOR1A TOR1B TOR2A TP53I11 TP53I13 TPRN TPX2 TRAF4 TRAIP TRAM1L1 TRAPPC6A TRIM11 TRIM24 TRIM28 TRIM32 TRIM33 TRIM45 TRIM52 TRIM56 TRIM58 TRIM59 TRIP13 TRMT1 TRMT2A TRO TROAP TRPM2 TRPM3 TRPM4 TRUB2 TSACC TSC22D1 TSC22D4 TSEN54 TSGA10 TSHZ2 TSPAN11 TSPAN15 TSPAN33 TSPAN5 TSPAN6 TSPYL4 TST TSTD2 TTC13 TTC16 TTC28 TTF1 TTF2 TTI1 TTPAL TTYH1 TTYH3 TUB TUBB2B TUBB4A TUBD1 TUBG1 TUBG2 TUSC3 TVP23C TVP23C-CDRT4 TXNDC16 TYK2 TYMS TYRO3 TYW1B U2AF1L4 UACA UBAP1L UBE2C UBE2O UBE2Q1 UBE2T UBE2Z UBQLN4 UBTD2 UCK2 UCN2 UGT8 ULBP2 ULK2 UNC119 UNC13A UNC13D UNC80 UPK3BL1 UQCC1 URB2 URM1 USF1 USP21 USP25 USP36 USP53 USP54 UTP14C UTP15 UTP6 VANGL2 VASH1 VCAN VGF VILL VMA12 VMAC VMO1 VOPP1 VPS13A VPS25 VPS33B VPS45 VPS72 VRK1 VSTM4 VWA5A WARS2 WASF3 WDR26 WDR36 WDR4 WDR59 WDR5B WDR62 WDR86 WFDC2 WNK3 WNK4 WNT2B WNT3 WRAP53 WWOX XAB2 XPO4 XRCC2 XRCC4 XXYLT1 XYLT2 YBEY YEATS4 YJEFN3 YJU2B YOD1 YPEL1 YTHDC2 YTHDF1 ZBED3 ZBED4 ZBED6 ZBED8 ZBTB25 ZBTB26 ZBTB33 ZBTB37 ZBTB39 ZBTB46 ZBTB6 ZC3H10 ZC3H13 ZC3H8 ZC4H2 ZCCHC14 ZCWPW1 ZDHHC11 ZDHHC15 ZDHHC4 ZEB1 ZFAND2A ZFP1 ZFP14 ZFP30 ZFP37 ZFP62 ZFP82 ZFP90 ZGLP1 ZGPAT ZGRF1 ZHX2 ZMAT1 ZMAT2 ZMYND19 ZNF100 ZNF101 ZNF107 ZNF117 ZNF121 ZNF124 ZNF133 ZNF138 ZNF14 ZNF141 ZNF169 ZNF177 ZNF18 ZNF180 ZNF181 ZNF189 ZNF224 ZNF23 ZNF230 ZNF253 ZNF254 ZNF260 ZNF268 ZNF273 ZNF275 ZNF280B ZNF280C ZNF281 ZNF282 ZNF286A ZNF287 ZNF30 ZNF331 ZNF333 ZNF337 ZNF346 ZNF354B ZNF382 ZNF391 ZNF41 ZNF429 ZNF43 ZNF430 ZNF431 ZNF440 ZNF443 ZNF444 ZNF445 ZNF462 ZNF467 ZNF480 ZNF483 ZNF484 ZNF496 ZNF507 ZNF519 ZNF527 ZNF529 ZNF536 ZNF548 ZNF549 ZNF552 ZNF555 ZNF557 ZNF558 ZNF559 ZNF561 ZNF562 ZNF564 ZNF565 ZNF566 ZNF567 ZNF571 ZNF573 ZNF581 ZNF589 ZNF596 ZNF597 ZNF605 ZNF608 ZNF618 ZNF620 ZNF627 ZNF630 ZNF652 ZNF66 ZNF669 ZNF670 ZNF672 ZNF675 ZNF678 ZNF680 ZNF682 ZNF687 ZNF692 ZNF695 ZNF697 ZNF700 ZNF708 ZNF709 ZNF71 ZNF710 ZNF711 ZNF714 ZNF717 ZNF74 ZNF746 ZNF765 ZNF766 ZNF780A ZNF782 ZNF789 ZNF79 ZNF8 ZNF813 ZNF830 ZNF85 ZNF850 ZNF852 ZNF862 ZNF891 ZNF92 ZNG1F ZNHIT3 ZRANB3 ZSCAN16 ZSCAN2 ZSCAN30 ZSWIM1 ZWILCH ZWINT

Column: mmc6.xlsx-All_Gene_Markers_Tumors-Unnamed_53
Genes (981): AARS1 ABCA3 ABCA6 ABHD10 ABHD17C ABHD4 ABI3BP ABLIM3 ACOT7 ADAM23 ADAMTS16 ADCY1 ADGRA2 ADK ADO AFAP1L2 AFDN AGBL3 AGL AGMO AHI1 AHNAK AIG1 AKNA AKR1A1 AKTIP ALCAM ALDH1L2 ALG14 ALX1 AMFR AMMECR1 AMT AMY2B ANAPC16 ANG ANGPT1 ANK2 ANKRD11 ANKRD23 ANKRD27 ANKS1A ANO10 ANO3 ANO4 AP3M2 APBB2 APCDD1L APOD APOLD1 AQP7 ARAP2 ARHGAP26 ARHGAP35 ARHGAP6 ARHGEF10 ARHGEF2 ARL3 ARL6 ARMCX1 ARMCX2 ARPC4-TTLL3 ARRB2 ARSJ ARSL ASF1A ASMTL ASPHD2 ASS1 ATG7 ATMIN ATP8B1 ATXN1 ATXN3 AXL B4GALT1 BACC1 BBS2 BCAR3 BCHE BCL2A1 BEND6 BHLHE41 BHMT2 BICC1 BLOC1S3 BLTP3B BMP8B BNC2 BORCS5 BORCS7 BRD4 BRME1 BSN BST2 BTBD19 BTBD2 BTBD7 BTBD9 BTG1 C10orf90 C18orf54 C19orf12 C3orf62 C5orf58 C8orf44-SGK3 C8orf48 CA5B CACNB2 CADM3 CALD1 CAMK2B CAMK2G CAMKMT CAPG CARD16 CARD8 CARMIL1 CASD1 CASK CASP1 CASP12 CAV1 CAVIN3 CBLB CBX6 CBX7 CC2D1A CCDC102B CCDC124 CCDC144A CCDC149 CCDC171 CCDC186 CCDC25 CCDC91 CCDC92 CCDC97 CCN2 CCND2 CCND3 CCPG1 CD109 CD4 CD68 CD82 CD9 CDC40 CDC42BPA CDC42EP1 CDC42EP3 CDCP1 CDH13 CDHR3 CDK6 CDKN2A CDKN2B CDKN2C CDKN2D CDKN3 CEACAM1 CEBPG CELF2 CELSR3 CEMIP CEP104 CEP15 CEP170B CEP70 CEP83 CEP85 CFAP20DC CFAP44 CGREF1 CHDH CHI3L2 CHMP2B CHN1 CHPT1 CHRDL1 CHST3 CHST6 CIT CLCN5 CLEC11A CLEC18B CLEC18C CLEC2D CLEC4A CLIC2 CLIC5 CLIP1 CLIP2 CMPK1 CMPK2 CMSS1 CNEP1R1 CNIH3 CNKSR2 CNKSR3 CNRIP1 CNTLN CNTN1 COL12A1 COL19A1 COL1A2 COLGALT1 COLGALT2 CPEB1 CPM CPNE5 CPQ CRACR2A CRADD CREB5 CREBL2 CRMP1 CROCC CRTC1 CRYBG3 CRYGS CRYZ CSNK1E CSRP2 CTNNA2 CTTNBP2 CUBN CUTC CYB5A CYB5R4 CYBRD1 CYFIP2 CYP39A1 DAZ2 DAZ3 DBI DCSTAMP DDX11 DDX3Y DDX60 DEDD2 DGKI DHRS3 DHX58 DIAPH1 DIAPH2 DIPK2A DMGDH DMKN DMRTA1 DNAAF10 DNAH1 DNAI3 DNAJC6 DNASE2 DOCK10 DOCK2 DOCK5 DPYD DPYSL2 DPYSL3 DSEL DYNLL1 DYNLT3 E2F5 EAF2 ECE1 ECE2 EDEM1 EEIG2 EHD2 EHD4 EIF1AY EIF1B EIF2AK2 ELK3 ELL2 EMP1 ENPP1 ENPP2 EPB41L1 EPHA3 ERCC1 ERCC2 ERG28 ETHE1 ETV1 ETV6 EXO5 EXOC6 EXOSC5 EXTL1 EXTL2 EXTL3 FAABTP FAAP20 FABP5 FAM114A1 FAM133A FAM135A FAM178B FAM180A FAM50B FAM76A FANCB FAP FARSB FBN1 FBXL15 FBXO17 FBXO25 FCMR FDFT1 FEZ1 FGF1 FGF13 FGFR1 FHAD1 FHL2 FHOD3 FIG4 FLRT2 FLT3LG FMNL3 FOCAD FOLH1 FOXD2 FOXJ2 FPGT FRA10AC1 FREM2 FRMD4B FTCDNL1 FTO FXYD3 FYCO1 FZD7 G6PD GAN GAPDHS GCLM GDNF GFOD1 GLB1L2 GLB1L3 GLDC GLI3 GLUD1 GLUD2 GNAI1 GNAI2 GNAO1 GNAQ GNB4 GNG7 GOLGA6L9 GOLGA7B GOLIM4 GOLM2 GPM6B GPR19 GPR37 GPRIN1 GPRIN3 GPSM2 GPT2 GRAMD4 GRIA1 GSK3B GTF2IRD1 GTPBP2 GUCY1A2 GULP1 GXYLT2 H4C11 HACD4 HACE1 HEBP2 HERC5 HERC6 HLA-DMA HLA-DMB HMGN5 HMOX1 HNMT HOMER1 HOMER2 HSD17B14 HSPG2 HTR1F HTRA1 HVCN1 IFI27L1 IFI44 IFI44L IFI6 IFIH1 IFIT1 IFIT2 IFIT3 IFIT5 IFT27 IGF1R IGSF9B IKZF5 IL13RA2 IL16 IL1R2 IL1RAPL2 INKA1 INKA2 INPP5D IPO8 IQCB1 IRF9 IRS1 IRX6 ISCU ISG15 ITGA1 ITGA10 ITGA6 ITGB1 ITGB8 ITIH4 ITIH5 ITIH6 ITPR2 ITPR3 ITPRIP JADE3 JAM3 JOSD1 KCNAB1 KCNAB2 KCNIP2 KCNMB1 KCNN4 KDELR3 KDM5D KIAA0040 KIAA0408 KIAA0930 KIAA1328 KIAA1549L KIAA1671 KIAA1755 KIF13B KIF21A KIF6 KIFC3 KLF16 KLF8 KLHL9 KMT5A L1CAM LAMA1 LAMA2 LAMB1 LAMB3 LARP6 LCP1 LCP2 LDB3 LDHC LDLRAD2 LGR4 LHFPL6 LIG1 LIMD1 LIN37 LIN7B LIPA LMCD1 LMO7 LOXL3 LPAR1 LPCAT2 LPIN3 LPXN LRGUK LRMDA LRP1 LRP10 LRRC49 LRRC8B LRRC8C LRRK2 LSM3 LTBP2 LTBP4 LY96 LYPD3 MAF MAGEC1 MAGEC2 MAMLD1 MANSC1 MAOA MAP2 MAP2K7 MAP4 MAP7D3 MAPK8IP2 MARF1 MAST1 MAST2 MBNL3 MCOLN3 MCTP1 MDFIC MEDAG MEGF8 MEOX2 METTL25 MFAP2 MGAT5 MGMT MINAR1 MINPP1 MIPOL1 MMP14 MMP17 MMS22L MON1A MORN4 MOXD1 MRAP2 MRC2 MROH7 MRPL42 MRPL52 MT1E MT1X MT2A MTAP MTHFD1L MTHFD2 MTUS1 MUC15 MUC20 MUC5B MVD MX2 MXI1 MYH9 N4BP1 NAALADL2 NAPA NCEH1 NCKAP1 NDE1 NDUFA12 NDUFB6 NECTIN3 NEFH NEIL2 NEK10 NEO1 NETO2 NFATC2 NFIB NFIX NGDN NHSL1 NIBAN1 NLGN1 NLGN4X NME2 NNMT NOC3L NOX4 NPIPB15 NQO1 NR2C1 NR2C2AP NRROS NRXN3 NSUN6 NT5E NTM NUPR1 NXPE3 OAS1 OAS2 OAS3 OASL OCIAD2 OCLN ODF2L OLFM2 OLFML3 OR4A16 OSBP2 OSBPL10 OSBPL3 OSBPL8 OSGEP P2RY11 P4HA3 PAIP2B PALM2AKAP2 PARP12 PARP14 PARP2 PCDH7 PCDH9 PCDHGA3 PCDHGB4 PCDHGC3 PCGF6 PCK2 PCM1 PCOLCE PDCD2L PDGFRL PDLIM2 PEG10 PER3 PGM2L1 PHC2 PHF10 PHGDH PIGK PIK3R2 PIP4P1 PKHD1 PKP3 PLA1A PLA2G4C PLAG1 PLAUR PLBD2 PLCL1 PLD1 PLEKHA4 PLEKHA5 PLEKHF1 PLEKHH2 PLEKHN1 PLGRKT PLIN2 PLPBP PLPP3 PLSCR1 PLXDC2 PMP2 POC1B-GALNT4 PODNL1 POLB POLE2 POLR1G POLR2J2 POLR3B POLR3H POPDC1 POPDC3 PORCN POU3F3 POU6F1 PPAN PPFIBP1 PPIP5K1 PPP1R18 PPP1R1C PPP1R9A PRDX1 PRELP PRKACA PRKACB PRKD1 PRPS1 PRRX1 PRSS53 PSAT1 PSD3 PSIP1 PTBP2 PTGIS PTMS PTPN18 PTPRG PXK QPCTL QTRT1 RAB11FIP5 RAB17 RAB2B RAB8A RABAC1 RABL3 RAD18 RAPGEF2 RAPGEFL1 RARRES1 RASA1 RASA2 RASA4B RASEF RASGRF1 RASIP1 RASSF1 RAVER2 RCAN3 RCN3 RDH5 REC8 REEP3 RFFL RFX8 RGMB RGS10 RGS17 RHOQ RIGI RIOX2 RLBP1 RNASE4 RND3 RNF11 RNF128 RNF175 RNF182 RNF187 RNF207 ROBO1 RORA RPP25 RPP30 RPS4Y1 RPS6KA2 RPS6KA3 RRAGC RRAS RSAD2 RTN4R RUNX2 RUNX3 RUSC2 S100A1 S100A2 S100A4 SAE1 SAMD1 SAMD13 SASH1 SCAI SCML1 SCN8A SCNN1D SCRG1 SEC14L4 SEC22C SELENOM SEMA3A SEMA4C SEMA5A SERINC2 SERPIND1 SERPINE1 SERPING1 SERPINI1 SGK3 SGMS1 SH2B3 SH3BGRL SH3D19 SHFL SHKBP1 SHTN1 SKAP2 SLC16A5 SLC17A5 SLC1A5 SLC20A1 SLC22A15 SLC23A3 SLC25A23 SLC25A37 SLC25A40 SLC27A5 SLC2A13 SLC30A10 SLC35G1 SLC38A11 SLC41A2 SLC4A7 SLC68A1 SLC6A15 SLC6A9 SLC7A11 SLC7A8 SLCO3A1 SMC3 SMC4 SMTN SNED1 SNRPN SNTB1 SNURF SNX24 SNX30 SNX8 SOD3 SORL1 SOX2 SP110 SPATS2L SPIN4 SPOPL SRM SRPX SRPX2 SSC5D SSUH2 ST3GAL3 ST7 ST8SIA1 STAG1 STARD8 STC2 STEAP1 STIMATE-MUSTN1 STK10 STK17B STON2 STT3B STX7 STXBP6 SUGCT SYCP3 SYN3 SYNC SYP SYT15 SYT6 SYTL5 TAB2 TACC1 TACC2 TACR2 TAF13 TAFA3 TAP2 TASOR2 TBC1D17 TBC1D8B TCEA3 TDRD3 TENM1 TENM3 TEP1 TFAP2A TFAP2B TFAP2C TFE3 THAP10 THRB TIMP3 TM4SF1 TMEM140 TMEM154 TMEM163 TMEM167B TMEM171 TMEM222 TMLHE TMPRSS9 TMTC3 TNC TNFAIP6 TNFRSF10C TNFRSF10D TNFSF12 TNFSF13B TNIK TNK2 TNNT1 TNS1 TNS3 TPD52 TPRG1L TPST1 TRAF1 TRIB3 TRIM14 TRIM35 TRIM51 TRIM59 TRIM73 TSLIG3C TSPAN19 TSPAN7 TTC39A TTC5 TTLL1 TULP3 TVP23C TWIST1 TYR UBA7 UBE2E2 UBE3D UCHL1 UNC13B UNC80 URI1 USF2 USP18 USP9Y UTRN UTY VAC14 VASP VAT1L VEPH1 VIT VMA22 VSIG10L VXN WDR44 WDTC1 WIPF1 WIZ WWC3 WWOX WWP2 XAB2 XAF1 XBP1 XYLT1 YARS1 YBX1 YBX3 YJU2 ZBTB4 ZBTB45 ZC3H4 ZCCHC24 ZDHHC14 ZFHX3 ZFY ZFYVE9 ZGLP1 ZHX3 ZNF219 ZNF234 ZNF274 ZNF283 ZNF284 ZNF302 ZNF32 ZNF345 ZNF35 ZNF358 ZNF365 ZNF37A ZNF382 ZNF438 ZNF516 ZNF521 ZNF524 ZNF526 ZNF529 ZNF544 ZNF568 ZNF571 ZNF576 ZNF580 ZNF585A ZNF585B ZNF600 ZNF611 ZNF615 ZNF667 ZNF674 ZNF736 ZNF766 ZNF790 ZNF836 ZNF846

Column: mmc6.xlsx-All_Gene_Markers_Tumors-Unnamed_66
Genes (1122): ABCA3 ABCA5 ABCA7 ABCC2 ABCC5 ABCD1 ABHD13 ABHD6 ABI1 ABLIM1 ABR ACADSB ACBD5 ACCS ACP5 ACTA2 ACTR1A ACTR3C ADAMTSL5 ADCK1 ADCY9 ADGRE2 ADGRG6 ADHFE1 ADK ADM AEBP2 AFF3 AGA AGAP4 AGO4 AHCYL2 AHNAK AHNAK2 AIFM2 AK9 AKAP7 AKR1C2 AKR1E2 ALDH1B1 ALDH1L2 ALG6 ALS2CL AMDHD2 AMOT AMOTL2 ANAPC15 ANGPTL7 ANKAR ANKFY1 ANKRD28 ANKRD36C ANKRD39 ANKRD44 ANKRD6 ANO6 ANXA11 ANXA3 ANXA6 ANXA7 AP1S3 AP5B1 APOBEC2 APOBEC3D APOL1 APOL6 AQP11 ARHGAP18 ARHGAP19 ARHGAP24 ARHGAP42 ARHGEF28 ARHGEF35 ARHGEF37 ARID5A ARMC9 ARSA ARSG ASPA ASPSCR1 ATAD1 ATE1 ATG14 ATG2A ATL1 ATP10A ATP13A2 ATP2C1 ATP6V0A4 ATP6V1E2 ATP6V1H ATP8B1 AZGP1 B3GAT3 B3GLCT BACE2 BAG2 BAIAP2L1 BATF2 BCAS3 BCL2 BEST1 BFAR BLOC1S2 BLTP3A BMF BMI1 BNC2 BOC BORCS7 BPTF BST2 BTBD6 BTD BTN2A2 BTN3A3 C10orf90 C1GALT1 C1RL C1S C1orf116 C1orf216 C1orf54 C2 C4A C4B C5orf22 C5orf63 C9orf72 CA13 CA14 CAB39L CABLES1 CACNB2 CACUL1 CAMTA2 CAP2 CAPN3 CARD14 CARD6 CARMIL1 CASP8 CATSPER2 CATSPERT CCDC163 CCDC50 CCDC51 CCDC7 CCDC88A CCDC88B CCL28 CCNDBP1 CCNY CD109 CD151 CD44 CD55 CD74 CDC14A CDHR3 CDIN1 CDK2 CDKL1 CDS2 CELF2 CELSR2 CEMIP2 CEMP1 CERS4 CERS6 CFB CHAC1 CHAF1B CHCHD6 CHD1L CHL1 CHPT1 CHRNB1 CHRNE CIDEB CIMAP1B CITED1 CLASP2 CLCN5 CLCN7 CLHC1 CLIP1 CLIP4 CLN3 CLN6 CLU CLUH CLUL1 CLYBL CMBL CNNM2 CNNM3 CNPPD1 CNTF CNTN6 COL11A1 COL16A1 COL9A3 COLGALT2 COMTD1 CPEB2 CPM CPNE8 CPQ CPS1 CRACD CRELD1 CRTAC1 CRYAB CSAD CSGALNACT2 CSTB CTC1 CTF1 CTNS CTSC CTSF CTSK CTSS CUTC CXADR CYB5D2 CYB5R1 CYB5R2 CYGB CYP27A1 CYP2R1 DAAM1 DCLRE1C DCPH1 DCT DDB2 DDX60 DDX60L DENND10 DENND5B DEPDC7 DEXI DHCR24 DHRS1 DHRS7 DHRS7B DHX32 DIP2B DIP2C DIPK1A DIPK1C DLEU7 DLL3 DMKN DMXL2 DNAAF9 DNAJA4 DNAJC9 DNASE1 DNASE1L1 DNASE2 DOCK9 DPH1 DPH6 DRC8 DSP DSTYK DTD2 DTNB DUSP10 DUSP22 DVL2 DYNC1H1 E2F3 E2F7 ECM1 EDA2R EDNRB EFR3B EGF EHD4 EHHADH EIF2AK4 EIF3A ENTPD5 ENTPD6 ENTREP1 EPAS1 EPB41 EPB41L3 EPB42 EPHA4 EPS8 ERAP1 ERC1 ERCC6 ERN1 ESRP1 ESYT1 ETS2 EVA1A EVA1C EXTL1 EYA3 EZR F11R FAABTP FABP3 FABP7 FAHD2A FAHD2B FAM149B1 FAM167B FAM174B FAM177A1 FAM50A FAM53B FAN1 FANCD2 FANCM FAR2 FARP1 FAS FAXC FBXL2 FBXO6 FBXW4 FCMR FDXR FHIP2A FIG4 FLACC1 FLCN FLII FLYWCH1 FMN1 FN3K FNBP1L FNDC10 FNIP2 FOXK2 FRA10AC1 FRK FXR2 FYCO1 FZD5 GAA GAB2 GABRB3 GALNT3 GANC GASK1B GATD1 GBA1 GBP1 GBP2 GBP3 GBP4 GCAT GCHFR GCNT2 GDF15 GDPD1 GDPD5 GGA2 GGA3 GGH GGT1 GK5 GLB1L GLIPR1L1 GLMP GLUD1 GMFB GNPTAB GOLGA7B GPAM GPHN GPR143 GPR146 GPR158 GPR176 GPRC5A GPRC5B GPX3 GREB1 GRTP1 GSTA4 GSTM1 GSTM2 GSTO2 GSTT2 GSTT2B GSTZ1 GXYLT1 GYG2 H1-0 H2AC8 H2AJ HACD1 HACD2 HACL2 HAGH HARBI1 HAS2 HDAC10 HDAC11 HDAC9 HEATR5A HECTD2 HECTD3 HES4 HEXD HHAT HINT3 HIP1R HOGA1 HOXA10 HOXC5 HOXD4 HPS1 HPS5 HRNR HSBP1L1 HSD17B11 HSD17B12 HSD17B14 HSD3B7 HSF4 HSPB2 HSPB6 IDE IFI27 IFI27L1 IFI27L2 IFI30 IFI6 IFITM1 IFITM3 IFT81 IGF2R IGFBP7 IGHMBP2 IGSF11 IL12RB2 IL16 IL17RC IL18BP IL20RB IL6R INPP4B INPP5K INTS6L IRF2BPL IRF4 IRS1 IRX6 ISG20 ITGB7 JMJD7 JMJD7-PLA2G4B KAT2B KATNBL1 KAZN KCNAB2 KCNIP2 KCNN2 KCNS3 KCTD14 KDSR KIF1C KIF21A KIF23 KIF26B KIF3C KIF5B KIN KLC2 KLF13 KLF7 KLHDC8B L1CAM L2HGDH L3MBTL1 LACTB LAMP1 LBH LDB1 LEKR1 LGMN LGR4 LHFPL1 LHX4 LIMA1 LIMK2 LIPA LNP1 LNX2 LOXL4 LPCAT1 LPGAT1 LPIN3 LRIG3 LRP11 LRP2BP LRRC1 LRRC39 LRRC45 LRRC57 LRRC61 LRRC69 LRRC75A LRRC8B LRRC8C LRTOMT LSR LSS LTBP1 LURAP1L LXN LYPD1 LYSET MAGEA3 MAGEA6 MAGI2 MAGT1 MAMLD1 MAP3K3 MAP3K7CL MAP4K5 MAPDA MAPK15 MAPK7 MAPK8 MAPK8IP2 MAPKBP1 MARVELD2 MATN2 MBOAT2 MCOLN1 MCOLN2 MCOLN3 MCUB MED11 MEGF6 MEIS2 MELTF MERTK MET METTL16 METTL9 MFGE8 MFSD11 MFSD12 MFSD6 MIA2 MICALL1 MIF4GD MIMS2 MITF MKNK1 MLANA MLH3 MLIP MLLT10 MLPH MMEL1 MMGT1 MNMIP1 MOB3B MOK MPP1 MR1 MRAP MROH1 MRPL44 MRPS25 MSI2 MSS51 MTHFD1L MTHFS MTMR10 MTMR2 MTSS2 MVP MX1 MXI1 MYCBP2 MYEF2 MYL9 MYLK MYO1C MYO1D MYO1E MYO5A MYOF NANOS1 NARS2 NAV3 NCOA7 NEB NEGR1 NEMP1 NEMP2 NEU3 NFATC1 NFIA NHEJ1 NHERF1 NHLRC3 NIBAN1 NIPAL2 NIPAL3 NKRF NLGN1 NLRC5 NNT NOPCHAP1 NPC1 NPEPL1 NPHP4 NRBF2 NRBP2 NRG3 NSG1 NSMAF NSUN6 NT5DC1 NT5DC3 NTN4 NUDT11 NUDT13 NUDT8 NUP210 NUPR1 NXPE3 OCA2 OCLN OGFOD3 OLIG1 OPTN OR7A5 OR7C1 OSBPL10 OSTM1 OTUD7B OTX1 OXCT1 OXNAD1 P2RX4 P2RX7 P4HA1 PAG1 PAIP1 PAPLN PARP10 PARVB PATL2 PAWR PAX3 PBRM1 PBXIP1 PCBD1 PCDHGB1 PCDHGB4 PCP2 PCSK2 PCYT2 PDE10A PDE4DIP PDP1 PDZD8 PEDS1 PEG10 PFKFB2 PGBD1 PHACTR1 PHF23 PHGDH PHYH PI15 PICALM PICK1 PIGH PIGK PIGV PIGZ PIK3CB PIK3CD PIK3IP1 PIP4K2A PIP4K2C PIR PKD1L2 PLA2G4B PLA2G6 PLAAT3 PLAAT4 PLCB4 PLCE1 PLD1 PLD6 PLEK2 PLEKHA1 PLEKHA5 PLEKHG1 PLEKHG3 PLEKHH1 PLEKHN1 PLPP2 PLS1 PLTP PLXNA2 PLXNB1 PLXNC1 PMEL PMP22 PODXL2 POLE POMC POU6F2 PPCDC PPFIBP2 PPIP5K1 PPM1H PPP1R12B PPP1R21 PPP2R2D PPP3CB PPT2 PRDM7 PRDX2 PREP PRKAB2 PRKAG2 PRKAR2A PRKCZ PRKD3 PRODH PROM1 PRORP PROS1 PRPSAP1 PRPSAP2 PRSS23 PRSS33 PSCA PSEN1 PSG4 PTK6 PTPN21 PTPRJ PTPRU PXMP2 PYCARD PYGB PYM1 QPCT R3HCC1L RAB23 RAB27A RAB38 RAB3D RAB5B RAB6B RAC3 RAD51B RAD9A RAI1 RALGPS2 RANBP17 RANGRF RAPH1 RASGRP3 RASSF2 RASSF3 RBKS RCBTB1 RDH10 RDH11 REEP3 RELL1 RENBP RETSAT RGS12 RGS20 RHBDF2 RHBDL2 RIMKLB RIN3 RLBP1 RMDN3 RNF144B RNF167 RNF19B RNF24 RNF43 RNFT1 RNLS RNPEPL1 ROPN1 RORC RPP38 RPS6KA5 RPS6KL1 RPUSD3 RRAGC RRAS2 RRBP1 RSAD1 RSPH3 RSU1 RTEL1 RTP4 RTTN RWDD3 RYR2 S100A1 SACK1G SAMD13 SAMD8 SAMHD1 SASH1 SATB2 SAV1 SCD SDIM1 SEC16B SEMA3C SEMA6A SERAC1 SERINC4 SERPINB9 SERPINF1 SERPING1 SESN2 SESTD1 SETDB2 SFI1 SFMBT2 SGCD SGK3 SGPL1 SGSH SGSM2 SGTB SH3BGRL3 SH3BP5 SH3PXD2A SHC4 SHLD2 SHTN1 SIGIRR SIRAL2 SIRPA SLC11A2 SLC12A6 SLC13A3 SLC15A4 SLC16A10 SLC16A4 SLC16A5 SLC16A7 SLC18A2 SLC1A1 SLC1A4 SLC23A3 SLC24A5 SLC25A16 SLC25A24 SLC25A35 SLC25A43 SLC25A44 SLC25A45 SLC26A11 SLC29A1 SLC2A13 SLC2A8 SLC33A2 SLC35A3 SLC35D1 SLC35E3 SLC38A10 SLC38A12 SLC44A2 SLC44A3 SLC45A2 SLC61A1 SLC66A1 SLC6A15 SLC6A17 SLC7A1 SLC7A5 SLC7A8 SLC9A1 SLX4IP SMCR8 SMPDL3A SNAI2 SNAP23 SNCA SNRK SNRPN SNURF SNX15 SNX25 SNX8 SOD3 SORBS1 SORBS2 SORT1 SOS2 SOX13 SOX6 SPAG9 SPATA18 SPATA20 SPATS2 SPDYE2B SPHK1 SPINT1 SPOCK1 SPON2 SPPL2A SPRING1 SPSB1 SPTLC2 SQOR SRD5A1 SREBF1 SS18L1 SSX2IP ST6GALNAC2 ST6GALNAC3 ST8SIA6 STAM STAP2 STARD10 STAT1 STAT2 STIM1 STK24 STK32A STK38L STPG1 STRADA STX3 STXBP2 SUSD5 SUSD6 SUV39H2 SWSAP1 SWT1 SYCP3 SYNE2 SYNE3 SYNGR2 SYNJ2 SYTL1 SYTL2 TAP1 TAPBPL TBC1D14 TBC1D16 TBC1D2B TBC1D3H TBC1D4 TCP11L1 TCTA TCTN3 TECPR2 TEPSIN TEX2 TGFBI TGFBR2 TGFBRAP1 THBS3 TIAM1 TJP1 TLCD4 TLR4 TM7SF3 TM9SF2 TMBIM4 TMCC1 TMCO4 TMED5 TMED8 TMEM106C TMEM107 TMEM117 TMEM135 TMEM144 TMEM181 TMEM229B TMEM268 TMEM51 TMEM64 TMEM80 TMPPE TMT1A TMTC1 TNFRSF14 TNFSF13 TONSL TOR3A TP53I3 TP53INP1 TP53TG3D TPCN2 TPD52 TPD52L1 TPK1 TPM1 TPRA1 TPTE TRAF3 TRAF3IP2 TRAK2 TRANK1 TRIM16 TRIM22 TRIM34 TRIM37 TRIM4 TRIM47 TRIM51 TRIM6 TRIM63 TRIM66 TRIQK TRPA1 TRPM1 TRPM2 TRPM7 TRUB1 TSHR TSPAN10 TSPAN4 TTC19 TTC7A TTC7B TTR TTYH2 TUBGCP5 TUFT1 TULP4 TXNIP TYMP TYR TYRO3 TYRP1 TYSND1 UBAC2 UBE4B UBL3 UBP1 UBR1 UGCG UGT2B7 UPF2 URB1 UROS USP32 USP48 USP54 USP6NL UTRN UVRAG VAMP2 VANGL1 VARS2 VAV3 VCL VCX VCX3B VEPH1 VLDLR VPS18 VPS53 WASHC2A WASHC2C WBP1L WDFY1 WDHD1 WDR37 WDR81 WIPI1 XYLB ZBTB3 ZBTB40 ZBTB47 ZBTB7B ZBTB8A ZC2HC1C ZCCHC2 ZDHHC11 ZDHHC11B ZDHHC16 ZFAND4 ZFYVE19 ZFYVE21 ZFYVE26 ZFYVE27 ZKSCAN3 ZMAT3 ZNF100 ZNF106 ZNF25 ZNF280A ZNF33A ZNF33B ZNF440 ZNF441 ZNF532 ZNF595 ZNF605 ZNF704 ZNF736 ZYG11B ZZEF1
